Paper: PMC5626774
Gene lists read by software from the paper's tables and supplementary files (Rummagene). Names were converted to human gene symbols, whatever the organism studied; row order is not kept.

Column: 41598_2017_Article_12849.nxml--Mild_DLCO_65_stage_1_vs_normal
Caption: targets of the repurposed drugs from our study. The results are presented in Table **13**  Common gene targets between microRNAs and repurposed drugs. miRNAs in bold inhibit IPF and miRNAs in italics induce IPFPLK1CDK5DNMT1FLT1EGFRCDK2CDK4GSK3BCYP1A1CYP1B1TP53ERBB2CYP2C19PDGFRBABCG2ABCC3TOP1IGF1RSOAT1CALM1TOP2ASRC
Genes (17): CA4, CEACAM4, DAPK2, DYSF, FCN1, GPR78, GRN, HLA-B, IMPDH1, LILRB3, MMP9, PSAP, PTGIR, RPL24, SORL1, TALDO1, TUBA3D

Column: 41598_2017_Article_12849.nxml--Severe_DLCO_35_stage_2_vs_normal
Genes (12): CAMP, CTSG, DEFA3, DEFA4, ECHDC3, GRB10, MCAT, MMP9, PGLYRP1, PRSS36, RAB8A, VSIG4

Column: 41598_2017_Article_12849.nxml--Severe_vs_mild_DLCO_stage_2_vs_stage_1
Genes (5): CAMP, CEACAM6, GABBR1, HLTF, OLFM4

Column: 41598_2017_Article_12849.nxml--Common_targets
Genes (22): ABCC3, ABCG2, CALM1, CDK2, CDK4, CDK5, CYP1A1, CYP1B1, CYP2C19, DNMT1, EGFR, ERBB2, FLT1, GSK3B, IGF1R, PDGFRB, PLK1, SOAT1, SRC, TOP1, TOP2A, TP53
